Source: Rummagene, which extracts columns of genes from supplementary tables. Genes are given as human symbols even where the study used another organism, and not in the table's order.

Genes (17): SREBF1 UXT YWHAZ MRPL39 PPARG FASN LPL GAPDH LALBA RPS9 TNF CXCL8 MUC1 CCL2 ACACA SCD CSN3
Column: 7097450.f1.docx-1-Gene
Caption: File S1. Results from the BLAST analysis using NCBI of the sequencing of the DNA isolated form the Strep. uberis used in the present experiment. File S2. Tables S1 contains the features of primer-pairs used in the present experiment. Table S2 contains the sequence of the amplicon for each primer-pair used Figure S1. Percentage phagocytosis in 100 μL whole blood obtained from two lactating goats using the recommended (1x reagent) or half (0.5x reagents) of amount of reagents using the Phagotest kit (Glycotope, Germany). Figure S2. Schematic visualization of the steps to determine % phagocytosis in granulocytes (or PMN) and monocytes and differential from whole blood of goat using flow cytometer following the instructions of the Phagotest kit (Glycotope, Germany). Figure S3. Transcript abundance of casein κ (CSN3), lactalbumin (LALBA), and mucin 1 (MUC1) in positively vs. negatively magnetically isolated mammary somatic cells using mucin 1 antibody. Reported are the values of RTqPCR data non-normalized and normalized using three internal control genes for mammary epithelial cells (see materials and methods) Figure S4. Body weight measurements relative to Strept. uberis (M) or saline intramammary infusion (IMI) in goats receiving daily intrajugular injection of 2,4-thiazolidinedione (TZD) or saline (CTR). Figure S5. Milk somatic cell count (#cells x 1,000/mL of milk) corrected by CTRL group at -8d relative to intramammary infusion (IMI) of Strep.Uberis (M) or saline during daily injection of 2,4-thiazolidinedione (TZD) or saline (CTR). Significant difference due to mastitis × time (M × T) and mastitis × TZD (M × Z) are denoted with red ∗ and blue ∗, respectively. Figure S6. Energy corrected milk in goats receiving intramammary infusion (IMI) of Strept. uberis (M) or saline plus daily intrajugular injection of 2,4-thiazolidinedione (TZD) or saline (CTR). Significant (P≤0.05) effects and interactions are indicated in the graph (mastitis = M, Time = T, TZD = Z). Figure S7. Plasma concentration of urea and α-tocopherol in goats receiving intramammary infusion (IMI) of Strept. uberis (M) or saline plus daily intrajugular injection of 2,4-thiazolidinedione (TZD) or saline (CTR). Significant (P≤0.05) effects and interactions are indicated in the graph (mastitis = M, Time = T, TZD = Z). Figure S8. Plasma concentration of insulin plus Quantitative Insulin Sensitivity Check Index (QUICKI) and the Revised QUICKI (RQUICKI) in goats receiving intramammary infusion (IMI) of Strept. uberis (M) or saline plus daily intrajugular injection of 2,4-thiazolidinedione (TZD) or saline (CTR). Significant (P≤0.05) effects and interactions are indicated in the graph (mastitis = M, Time = T, TZD = Z). Figure S9. Plasma concentration of positive (ceruloplasmin) and negative (paraoxonase) acute phase reaction markers, total bilirubin as index of liver clearance, and total reactive oxygen metabolites (ROM) as index of oxidative stress in goats receiving intramammary infusion (IM [...]

Genes (11): PPARG YWHAZ LPL SCD CXCL8 CSN3 MUC1 ACACA CCL2 FASN LALBA
Column: 7097450.f1.docx-2-Gene

Paper: PMC5504968
